Paper: PMC9329609
Source: Rummagene, which extracts columns of genes from supplementary tables. Genes are given as human symbols even where the study used another organism, and not in the table's order.

Column: Table1.XLSX-Supplementary_table_1-Supplementary_table_1_The_maker_gene_used_in_CAFs_identification
Caption: Click here for additional data file
Genes (20): COL3A1 DCN CD79B CEACAM8 CPA3 KIT ACTA2 SPARC THY1 CD79A CD14 NKG7 COL1A1 KLRD1 LUM EPCAM PRF1 GNLY PECAM1 COL1A2
